Paper: PMC6309325
Source: Rummagene, which extracts columns of genes from supplementary tables. Genes are given as human symbols even where the study used another organism, and not in the table's order.

Column: v1.xml-Table_1-Gene_name
Genes (14): ADRA1A, CACNA1C, DCD, EPHX2, FANCL, GPR55, IFNGR2, ITPR2, MTHFD1L, NRG4, PPARGC1B, SORCS1, UBC, VLDLR
